Paper: PMC6350895
Source: Rummagene, which extracts columns of genes from supplementary tables. Genes are given as human symbols even where the study used another organism, and not in the table's order.

Column: NIHMS76395-supplement-Supplementary_table_1.xlsx-BC_AEH_results-g; NIHMS76395-supplement-Supplementary_table_1.xlsx-BC_MS_results-g
Caption: The SpatialDE test identified 67 SV genes (FDR < 0.05, **Supp. Table 1**)
Genes (114): ACTL8, ADAMTS2, AEBP1, AGT, ANTXR1, ASPN, AZGP1, B2M, BASP1, BEX1, BST2, C1S, C3, CCDC80, CILP, CLEC3A, COL10A1, COL11A1, COL12A1, COL1A1, COL1A2, COL3A1, COL5A1, COL5A2, COL6A3, COX6B1, CRISPLD2, CST1, CST3, CST4, CTHRC1, CTSD, CTSK, CXCL13, CXCL9, DBI, DCN, ECRG4, EEF1A2, ETV7, FCGR3A, FGB, FGG, FN1, FXYD3, GBP1, GHRH, GJA1, GPC3, GPIHBP1, HLA-DRA, HMCN1, HMGCS2, HPN, HPS3, HTRA1, IGFBP5, IGLL5, IL12RB1, IL21R, ITGAX, ITIH2, KLHL15, LOX, LRRC15, LUM, LY6E, MAFB, MMP10, MMP11, MMP13, PALLD, PAQR8, PEG10, PI15, PNMT, POSTN, PPP1R1B, PRRX1, PRSS23, RARRES1, RPL13, RPL28, RPL29, RPL41, RPL8, SAA1, SERPINA5, SFRP2, SLC16A6, SLX4, SMYD1, SNAP25, SOD2, SPARC, SPINT2, SPP1, STARD10, STC2, SULF1, TFF1, TFF3, TGM2, THBS2, TMSB4X, TNC, TP53INP2, TYW5, VCAN, VIM, WDR5B, WFDC2, ZNF280C, ZNF880

Column: NIHMS76395-supplement-Supplementary_table_1.xlsx-MERFISH_MS_results-g
Caption: The SpatialDE test identified 67 SV genes (FDR < 0.05, **Supp. Table 1**)
Genes (83): AFAP1, AFF4, AGAP1, AGPS, AHDC1, ALPK2, AMOTL1, ANKH, ANKRD52, BRCA2, BSN, C14orf132, CBL, CBX5, CENPF, CEP250, CFAP263, CHST3, CKAP5, COL5A1, CREBBP, DENND11, DIP2B, DYNC1H1, EGFR, FAM184B, FASN, FBN2, FZD4, GTF3C4, HEATR5B, HERC2, IL17RA, ITPR2, KIF13B, KPNA4, LMTK2, LRP1, LUZP1, MAN1A2, MCF2L, MED14, MYH10, NHSL2, NOTCH2, PAPPA, PHIP, PIK3CA, PLXNA1, PLXNA2, POLQ, PRKCA, PRKDC, PRPF8, PRRC2B, PTPN14, RAD51D, RBM20, RNF152, SCUBE3, SLC35B4, SLC38A1, SLC5A3, SLC7A11, SLC9A2, SMARCA5, SOD2, SPTBN1, SRRM2, SSH1, THBS1, THSD4, TLN1, TPR, TSPAN3, TUT7, USP34, USP8, USP9X, VPS13D, XKR5, ZBTB43, ZNF592

Column: NIHMS76395-supplement-Supplementary_table_1.xlsx-MERFISH_final_results-g
Caption: The SpatialDE test identified 67 SV genes (FDR < 0.05, **Supp. Table 1**)
Genes (127): AFAP1, AFF4, AGAP1, AGO3, AGPS, AHDC1, AKAP11, ALPK2, AMOTL1, ANKH, ANKRD52, ARL10, ASCC3, BRCA2, BSN, BUB3, C14orf132, CBL, CBX5, CDYL2, CEMIP, CENPF, CEP250, CFAP263, CHST3, CKAP5, CNR2, COL5A1, CREBBP, CRTAP, DENND11, DIP2B, DNAJC13, DOP1A, DSEL, DYNC1H1, EGFR, FAF2, FAM184B, FASN, FBN1, FBN2, FYCO1, FZD4, FZD5, GPR107, GTF3C4, HEATR5B, HERC2, IGF2R, IL17RA, ITPR2, JCAD, KIF13B, KLHL9, KPNA4, LMTK2, LRP1, LUZP1, MAN1A2, MCF2L, MED14, MYH10, NHSL2, NKTR, NOTCH2, NRIP1, PAPPA, PHIP, PIK3CA, PLXNA1, PLXNA2, POLQ, PRDM2, PRKCA, PRKDC, PROSER1, PRPF8, PRRC2B, PTPN14, RAB3B, RAD51D, RBM20, RNF152, RNF169, SAMD12, SCUBE3, SIPA1L3, SKP1, SLC35B4, SLC38A1, SLC5A3, SLC7A11, SLC9A2, SMARCA5, SMIM5, SOD2, SPTBN1, SRRM2, SSH1, STARD9, SULT1C2, TASOR2, THBS1, THSD4, TLN1, TMOD2, TNRC6A, TPR, TSPAN3, TSTD2, TTPAL, TUT7, UBR2, UBR5, UMPS, USP24, USP34, USP8, USP9X, UTP25, VPS13D, XDH, XKR5, YIPF4, ZBTB43, ZNF592
